Paper: PMC6296029
Gene lists read by software from the paper's tables and supplementary files (Rummagene). Names were converted to human gene symbols, whatever the organism studied; row order is not kept.

Column: 12936_2018_2622_MOESM1_ESM.xlsx-Sheet1-Gene
Caption: was used for DNA extraction using QIAGEN QIamp DNA blood mini kit (Cat No: 5**1**)  Additional file 1. List of Single Nucleotide Polymorphisms [SNPs] genotyped
Genes (59): IL13, STAT6, GBP7, ADGRE1, CR1, IL22, CSF2, GNAS, ABO, NOS2, TRIM5, HBB, IL3, SLC22A5, AMELX, ICAM1, G6PD, IFNG, FCER1A, ADORA2B, TSLP, PDLIM4, IFNGR1, SPTB, RTN3, CFTR, IL17RD, DERL3, IL4R, SLC44A4, SLC22A4, ACKR1, ADCY9, IL10, IL1A, NOD1, IL1B, TLR9, C6, P4HA2, MS4A2, TLR4, IL17RE, IL7R, IL5, IL4, IRF1, CD40LG, TLR6, FCER2, CXCL8, IL12B, IL20RA, TLR1, HP, TNF, CD36, LTA, RAD50
